Paper: PMC10931611
Source: Rummagene, which extracts columns of genes from supplementary tables. Genes are given as human symbols even where the study used another organism, and not in the table's order.

Column: ijms-25-02998.nxml-Table_1-Gene_Symbol
Genes (7): IMPACT RNF14 RNF25 RWDD2A RWDD2B RWDD4 WDR59
